Gene lists read by software from the paper's tables and supplementary files (Rummagene). Names were converted to human gene symbols, whatever the organism studied; row order is not kept.

Genes (15): CEP128, ENTPD4, LTBP4, MCOLN1, MEF2D, MMP19, NFXL1, PPM1D, RANBP3, SAXO5, TAF8, THOP1, TRIM56, ZNF358, ZRANB2
Column: 109_2019_Article_1809.nxml--PCOS_specific
Caption: as such, has a direct role in the delay of endometrial cell differentiation (Figs. **2**)  Top androgen receptor targets in endometrial (PCOS) and castrate-resistant prostate cancer tissuesSymbolHFM1SLC25A44PMF1PDE3ANLE1UNC45BYEATS2ABCC5DNAJB12LRRFIP2PYGBGTDC1BATFC6orf81FAM105ABLKRGS22ROCK1SOX13KLF9

Genes (20): ABCC5, ARMC12, BATF, BLK, DNAJB12, HFM1, KLF9, LRRFIP2, NLE1, OTULINL, PDE3A, PMF1, PYGB, QTMAN, RGS22, ROCK1, SLC25A44, SOX13, UNC45B, YEATS2
Column: 109_2019_Article_1809.nxml--Unnamed_3

Genes (1918): A2M, AADACL4, AAK1, AATF, ABCA1, ABCA4, ABCA8, ABCC1, ABCC2, ABCC5, ABCC9, ABHD12, ABHD2, ABHD5, ABI3BP, ABL2, ABLIM1, ABLIM2, ABLIM3, ACACA, ACER2, ACOX3, ACSL1, ACTN1, ACTN4, ADAM10, ADAM12, ADAM17, ADAM19, ADAM22, ADAMTS12, ADAMTS16, ADAMTS19, ADAMTS20, ADAMTS5, ADAMTS6, ADAMTS9, ADCY3, ADCY5, ADD3, ADGRB3, ADGRV1, ADH1B, ADHFE1, ADK, ADNP, ADRA1B, ADRA1D, ADTRP, AFAP1, AFAP1L2, AFF1, AFF3, AGAP1, AGFG1, AGK, AGPAT5, AHDC1, AHNAK, AK5, AKAP12, AKAP13, AKAP6, AKAP7, AKNA, AKNAD1, AKT3, ALCAM, ALG9, ALOX5AP, AMFR, AMMECR1, AMN1, AMPD2, AMPD3, ANGPT1, ANGPTL4, ANK3, ANKFY1, ANKRD28, ANKRD33B, ANKRD44, ANKRD55, ANKRD60, ANO1, ANO4, ANO6, ANTXR1, ANTXR2, ANXA13, ANXA2, ANXA5, AOPEP, AP1B1, AP3B1, AP3S2, APBA1, APBB1IP, APBB2, APLP2, APOB, APOD, APOL1, APOOL, AQP9, AQR, AR, ARAP2, ARB2A, ARFGEF2, ARHGAP10, ARHGAP15, ARHGAP18, ARHGAP21, ARHGAP26, ARHGAP5, ARHGEF12, ARHGEF19, ARHGEF28, ARHGEF3, ARID1A, ARID1B, ARID5B, ARIH1, ARK2N, ARL15, ARMC8, ARMCX4, ARMH1, ARMH3, ARMH4, ARNT, ARNT2, ARSG, ARSJ, ASAP1, ASAP2, ASB15, ASB5, ASCC3, ASH1L, ASIC2, ASPH, ASRGL1, ASS1, ASTN2, ASZ1, ATAD2B, ATF1, ATF6, ATG10, ATG13, ATG5, ATOH8, ATOX1, ATP10A, ATP10D, ATP11C, ATP6V0A1, ATP6V0D1, ATP6V1H, ATP8B1, ATP8B4, ATP9A, ATR, ATRN, ATXN1, ATXN7, ATXN7L1, AUH, AUTS2, BAALC, BABAM2, BACH2, BAG3, BAG4, BAIAP2, BAIAP2L1, BANF2, BANK1, BATF, BAZ1A, BCAP29, BCAR1, BCAS3, BCAT1, BCL2L1, BCL2L10, BCL2L11, BCO1, BHLHE40, BHMT2, BICC1, BIN1, BIN3, BIRC3, BLK, BLTP3B, BMERB1, BMF, BMP1, BMP2K, BMPER, BMPR1A, BMPR1B, BNC2, BOC, BORCS7, BRD7, BRINP2, BTBD9, BTRC, C14orf132, C18orf63, C1QTNF7, C1orf198, C1orf21, C2CD3, C2CD5, C4orf51, C5AR1, C6, C8orf34, C9orf152, C9orf57, CA10, CA8, CAB39, CAB39L, CABIN1, CABLES1, CACHD1, CACNA1C, CACNA2D1, CACNA2D3, CACNB2, CACNB4, CACUL1, CADM1, CALCOCO2, CALD1, CAMK1D, CAMTA1, CAP2, CAPN2, CAPZB, CARD16, CARD19, CARMIL1, CASP4, CASS4, CAVIN1, CAVIN4, CBFB, CBLB, CBR4, CCBE1, CCDC102B, CCDC149, CCDC150, CCDC170, CCDC171, CCDC33, CCDC40, CCDC6, CCDC68, CCDC80, CCDC85A, CCDC88C, CCDC91, CCL2, CCL20, CCN4, CCN6, CCNJL, CCNY, CCSER1, CD101, CD163, CD163L1, CD44, CD81, CD82, CDC42BPA, CDC42EP3, CDC42SE2, CDCP1, CDH13, CDH17, CDIN1, CDK13, CDK14, CDK17, CDK5RAP2, CDK6, CDKAL1, CDKL1, CDO1, CDRT4, CDYL, CEMIP2, CEP112, CEP128, CEP350, CEP41, CEP83, CERS4, CERS6, CES4A, CFAP299, CFAP91, CFAP95, CFDP1, CFLAR, CHCHD3, CHD6, CHD9, CHIC2, CHL1, CHN1, CHN2, CHRM2, CHRNB3, CHSY3, CILK1, CIMIP1, CIMIP6, CLASP1, CLCN4, CLDN11, CLEC16A, CLEC1A, CLIC4, CLIP1, CLMP, CLRN3, CLSPN, CLSTN1, CLSTN2, CLTC, CNKSR3, CNNM1, CNST, CNTN1, CNTN4, CNTN5, CNTN6, CNTNAP2, CNTNAP5, COG6, COG7, COL11A1, COL12A1, COL14A1, COL15A1, COL25A1, COL28A1, COL4A1, COL4A2, COL5A1, COL5A2, COL8A1, COLEC12, COMMD8, COQ2, CORIN, COTL1, COX17, CPA5, CPED1, CPLANE1, CPM, CPNE4, CPNE7, CPNE8, CPPED1, CPQ, CRACR2A, CRADD, CRCP, CREB1, CREB3L2, CREB5, CREBRF, CRELD2, CRIM1, CRISPLD2, CRK, CRYL1, CSF1, CSF2RB, CSGALNACT1, CSMD2, CSNK1A1, CSNK1A1L, CST3, CST4, CTDSPL, CTIF, CTNNA3, CTNNAL1, CTNNBIP1, CTSD, CTTNBP2, CTTNBP2NL, CTXN3, CUBN, CUEDC1, CUL2, CUX1, CWC27, CXCL13, CYB5A, CYP27A1, CYS1, CYTH1, DAAM1, DAB1, DAB2, DACH1, DAP, DCAF12, DCBLD2, DCDC2, DCHS2, DCLK1, DCLK2, DCN, DCSTAMP, DCTN6, DDAH1, DDC, DDR2, DDX10, DDX31, DDX47, DDX6, DDX60L, DENND1A, DENND2B, DENND3, DENND5A, DENND5B, DENND6A, DEPDC5, DEPTOR, DERA, DGKH, DGKI, DGLUCY, DHRS3, DHRS7B, DHRS9, DHX35, DIAPH3, DIDO1, DIP2B, DIP2C, DISP1, DKK2, DKK3, DLC1, DLG2, DLG5, DLGAP1, DMD, DNAH2, DNAJB1, DNAJB12, DNAJB6, DNAJC1, DNER, DNM3, DNPEP, DOCK1, DOCK10, DOCK11, DOCK2, DOCK4, DOCK5, DOCK6, DOCK9, DOT1L, DPF3, DPH6, DPYD, DPYSL2, DRAM1, DSE, DST, DSTYK, DTD1, DTNA, DTNB, DUSP5, DUSP7, DYM, DYNC2H1, DYSF, EBF1, EBF2, ECHDC3, ECT2L, EDIL3, EEF1E1, EEF1G, EEF2K, EEPD1, EFCAB11, EFCAB12, EFCAB6, EFHB, EFHD1, EFNA5, EFR3A, EGF, EGFLAM, EGFR, EHBP1, EIF2AK3, EIF3E, EIF3H, EIF4G3, ELFN2, ELK3, ELN, ELOVL6, EMC2, EML1, EML4, ENOX1, ENTPD4, EPAS1, EPB41, EPB41L2, EPC2, EPDR1, EPG5, EPS15, EPS15L1, EPS8, ERC1, ERC2, ERCC4, ERGIC1, ERI3, ERN1, ERRFI1, ESD, ESRRG, ETNK1, ETS1, ETS2, ETV1, ETV4, ETV6, EVA1C, EVC, EXOC4, EXOC6B, EXOSC7, EXT1, EXT2, EXTL2, EYS, EZH2, F2RL1, F3, FAH, FAM107A, FAM124A, FAM13A, FAM174B, FAM193A, FAM20C, FAM222B, FAM50B, FAM53B, FAM91A1, FANCC, FAP, FARP1, FAT3, FAT4, FBLN1, FBLN5, FBN1, FBN2, FBXL13, FBXL17, FBXL7, FBXO10, FBXO32, FBXO34, FBXO36, FCHSD2, FCRLB, FEM1B, FGD2, FGD4, FGF1, FGF14, FGFBP3, FGGY, FHIT, FIBIN, FIG4, FIGN, FKBP5, FKRP, FLNB, FLT1, FMN1, FMN2, FMNL2, FMO2, FMO3, FN1, FNBP1, FNBP1L, FNDC3A, FNDC3B, FOCAD, FOXO3, FOXP1, FPR3, FRAS1, FREM3, FRMD4A, FRMD6, FRS2, FRY, FRYL, FSTL5, FTO, FXN, FYN, FZD6, GADL1, GALK2, GALM, GALNT10, GALNT18, GALNT2, GALNT7, GALNTL6, GARIN4, GARRE1, GAS7, GBE1, GCC2, GDA, GDPD4, GFM1, GFOD1, GHITM, GHR, GIP, GIPC2, GJC1, GLI3, GLIS1, GLIS3, GLRX, GLYAT, GNA12, GNA13, GNAQ, GNG12, GNG7, GNPTAB, GOLGA3, GOLGA4, GPALPP1, GPATCH2, GPC6, GPD2, GPM6A, GPNMB, GPR176, GPR19, GPR39, GPT2, GRAMD2B, GRB10, GRB14, GREB1, GREB1L, GREM2, GRIA1, GRIA2, GRID2, GRIK2, GRIK4, GRIN2A, GRK4, GRK5, GRM7, GSDME, GSG1, GSN, GSR, GTF2E2, GTF2F2, GULP1, GYG1, GYPB, GYPC, HABP2, HAPLN1, HAPLN2, HAUS4, HDAC7, HDAC9, HECTD1, HECW1, HECW2, HEG1, HERC3, HFM1, HHAT, HHIP, HIF3A, HIKESHI, HIP1, HIPK3, HIVEP2, HLF, HM13, HMBOX1, HMCN1, HMOX1, HNRNPLL, HNRNPR, HOMER1, HOOK1, HOPX, HPCAL1, HPSE2, HRK, HS3ST3A1, HS6ST3, HSD11B1, HSD17B2, HSF2BP, HSPA12A, HTR1B, HTR1D, HTRA1, HUS1, IARS1, ICA1, ICE2, IER5, IFIT5, IFT81, IFT88, IGF1, IGF1R, IGF2BP2, IGF2BP3, IGFBP7, IGHMBP2, IKBKB, IL12B, IL16, IL19, IL1R2, IL1RAP, IL1RAPL1, IL1RAPL2, IL24, IL31RA, IL6R, IL7R, ILRUN, IMMP2L, INIP, INMT, INPP4B, INPP5F, INSC, INSR, INTS3, IP6K3, IPCEF1, IPO9, IQCJ, IQGAP2, IRAG1, IRAK2, IREB2, IRS1, IRS2, ITFG1, ITGA1, ITGA11, ITGA2, ITGA5, ITGA6, ITGA9, ITGB1, ITGB5, ITGB6, ITIH5, ITPK1, ITPKB, ITPR1, ITPR2, ITSN1, ITSN2, IWS1, IYD, JAK1, JAK2, JARID2, JAZF1, KALRN, KANK1, KANSL1L, KCMF1, KCNA3, KCNAB1, KCNB2, KCNC2, KCNG3, KCNH1, KCNIP3, KCNIP4, KCNJ15, KCNJ16, KCNJ6, KCNK1, KCNK2, KCNK3, KCNMA1, KCNMB2, KCNMB4, KCNT2, KCNU1, KCTD1, KCTD12, KDF1, KDM3A, KDM4C, KDM5A, KHDRBS3, KIAA0513, KIAA0586, KIAA0753, KIAA0825, KIAA1217, KIAA1328, KIAA1549L, KIAA1755, KIF13A, KIF17, KIF26B, KIF27, KIF3C, KIF5B, KIF6, KITLG, KLC1, KLF12, KLF13, KLF7, KLF9, KLHDC10, KLHL18, KLHL29, KLHL30, KLHL38, KLHL7, KLRD1, KLRK1, KRCC1, KRT39, KTN1, KYNU, L3MBTL3, LAMA1, LAMA2, LAMA3, LAMA4, LAMB1, LAMB4, LAPTM4B, LARP1B, LARS2, LAT2, LATS2, LCA5, LCLAT1, LDB2, LDB3, LDHA, LDLRAD3, LDLRAP1, LEF1, LEKR1, LEPR, LGTN, LHFPL2, LHFPL6, LHPP, LHX4, LIMCH1, LIMK1, LIMK2, LIMS1, LINGO2, LIPC, LITAF, LMBR1, LMNTD1, LNPK, LNX1, LONP2, LONRF2, LOXL1, LOXL2, LPAR1, LPIN2, LPP, LRBA, LRCH1, LRIG1, LRMDA, LRP1B, LRP2, LRP6, LRRC1, LRRC20, LRRC42, LRRC4C, LRRC8B, LRRC8D, LRRFIP1, LRRFIP2, LSM14A, LTBP1, LTBP2, LTBP4, LUZP1, LUZP2, LVRN, LYPD3, LYPD6, LYRM1, LYRM4, LZTFL1, MACF1, MACROD2, MAGI1, MAGI2, MAGI3, MALRD1, MAMDC2, MAML2, MAML3, MAN2A1, MAOA, MAP2, MAP2K4, MAP3K14, MAP3K4, MAP3K5, MAP3K7CL, MAPK10, MAPK6, MAPKAPK2, MARCHF10, MAS1, MAST2, MAST4, MATCAP2, MB21D2, MBD2, MBD5, MBNL1, MBNL2, MCC, MCF2L2, MCOLN2, MCPH1, MCTP1, MCU, MDFIC, ME1, ME3, MECP2, MED13L, MED15, MED26, MED27, MEF2D, MEGF10, MEGF11, MEIS2, MELK, MEOX1, METAP1, METAP1D, METRNL, METTL15, METTL8, MFGE8, MGA, MGAT5, MGLL, MICAL2, MIGA1, MIIP, MINDY3, MINDY4, MIPEP, MITF, MKLN1, MKNK2, MKX, MLIP, MLLT10, MLPH, MMP10, MMP16, MMP19, MMP20, MMP3, MNAT1, MND1, MORF4L1, MOSMO, MOSPD2, MOXD1, MPHOSPH6, MPP7, MPZL1, MRPL1, MRPL3, MRPL32, MRPS27, MRTFA, MRTFB, MSH3, MSI2, MSRA, MSRB3, MT2A, MTARC1, MTCH2, MTCL1, MTHFD1L, MTMR12, MTMR2, MTRF1, MTUS1, MTUS2, MYBPC1, MYCBPAP, MYH11, MYH13, MYH8, MYH9, MYLK, MYLK4, MYO10, MYO16, MYO18B, MYO1B, MYO1D, MYO1E, MYO5B, MYO6, MYO9B, MYOF, MYOZ2, NAALADL2, NALCN, NALF1, NAV1, NAV2, NAV3, NBN, NCALD, NCAM1, NCAM2, NCBP3, NCF4, NCK1, NCKAP5, NCOA2, NCOR2, NDC1, NDC80, NDFIP2, NDP, NDST1, NDUFA12, NECTIN2, NECTIN4, NEDD4, NEDD9, NEGR1, NEK1, NEK10, NEK11, NEK6, NET1, NEXN, NF2, NFE2L1, NFE2L2, NFIA, NFIB, NFIC, NFKB1, NHEJ1, NIBAN1, NID1, NID2, NIN, NIPBL, NISCH, NKAIN2, NKD1, NLK, NLN, NME7, NOBOX, NOL9, NOS1AP, NOX4, NPFFR1, NPTN, NR4A2, NR5A2, NR6A1, NREP, NRG1, NRG3, NRIP1, NRP1, NRP2, NRXN3, NSD1, NSD3, NSMCE1, NSMCE2, NT5C2, NTF3, NTM, NTN4, NTNG1, NUAK1, NUBPL, NUDCD1, NUDT12, NUDT13, NUP160, NXN, NYAP2, OLFM2, OPA3, OPHN1, OR10V1, OSBPL10, OSBPL5, OSBPL8, OSBPL9, OSCP1, OSMR, OTULINL, OXR1, OXSR1, P3H2, P4HA3, PACSIN2, PADI1, PADI2, PALLD, PALM2AKAP2, PAM, PANX1, PAPPA, PAPPA2, PAPSS1, PARD3, PARD3B, PARD6B, PARK7, PARP16, PARVA, PAWR, PBRM1, PBX1, PC, PCDH7, PCDH9, PCNX1, PCSK5, PCSK7, PDE3A, PDE4B, PDE4D, PDE4DIP, PDE5A, PDE6A, PDE7B, PDE8B, PDE9A, PDGFC, PDGFD, PDGFRB, PDGFRL, PDHX, PDLIM1, PDLIM5, PDP1, PDPN, PDS5B, PDZD2, PDZRN3, PELI1, PEMT, PFDN4, PFN4, PGM1, PHC2, PHEX, PHF2, PHF20, PHKA1, PIBF1, PICALM, PID1, PIGN, PIK3C2G, PIK3CA, PIK3R1, PIKFYVE, PIP5K1C, PITPNB, PIWIL4, PKD1L1, PKD2, PKIG, PKNOX2, PKP4, PLA2G4C, PLA2R1, PLAC1, PLAT, PLB1, PLBD1, PLCB1, PLCB4, PLCE1, PLCG2, PLCL1, PLD1, PLEC, PLEKHA2, PLEKHA6, PLEKHG3, PLEKHG5, PLGRKT, PLSCR2, PLTP, PLXDC2, PLXNA2, PML, PMP22, PMS1, PNPLA3, POLD3, PPARD, PPARG, PPFIBP1, PPIL4, PPL, PPM1D, PPP1R21, PPP1R3B, PPP1R9A, PPP2CB, PPP2R2A, PPP2R2B, PPP3CA, PPP4R4, PPTC7, PRAG1, PRDM16, PRELID2, PREX2, PRIM2, PRKAG2, PRKAR2B, PRKCA, PRKCE, PRKCH, PRKD3, PRKG1, PRKG2, PRKX, PROM1, PRR5L, PRRG1, PRRX2, PRUNE2, PSCA, PSD3, PSMB2, PSMD1, PSMD14, PTCHD4, PTEN, PTGER2, PTGER3, PTGIS, PTK2, PTK7, PTPN1, PTPN14, PTPRC, PTPRD, PTPRE, PTPRG, PTPRJ, PTPRK, PTPRM, PTPRO, PTPRQ, PTPRR, PXDN, PXK, PXYLP1, PYGB, QKI, QPCT, QTMAN, RAB12, RAB28, RAB31, RAB3B, RAB3GAP2, RAB8B, RABGAP1, RAD18, RAD23B, RAD51B, RAD51C, RAF1, RAI1, RAI14, RALBP1, RALGPS1, RAMP1, RANBP17, RANBP3, RAP1GDS1, RAPGEF1, RAPGEF2, RAPGEF3, RAPGEF4, RAPGEF6, RAPH1, RARB, RARS2, RASAL2, RASGRF2, RASGRP1, RASSF8, RB1, RBFOX2, RBKS, RBM20, RBM26, RBM27, RBM43, RBM46, RBMS1, RBMS2, RBMS3, RBPJ, RBPMS, RCAN2, RCHY1, RCL1, RECK, REPS1, REPS2, RERE, RFESD, RFTN1, RGL1, RGS17, RGS18, RGS20, RGS22, RGS7, RHEB, RHOBTB1, RHOBTB3, RHOJ, RIC1, RIC8B, RIMS1, RIN2, RIN3, RINL, RMDN2, RNF111, RNF128, RNF141, RNF144A, RNF144B, RNF150, RNF157, RNF182, RNF214, RNF216, RNF220, RNF24, RNF38, RNFT2, RNGTT, RNLS, ROBO1, ROBO2, ROCK1, ROR1, ROR2, RORA, RPN2, RPRD1B, RPS6KA2, RPS6KC1, RPTOR, RRAGC, RRAS2, RREB1, RSRC1, RTKN2, RTN4, RTP3, RTTN, RUBCN, RUFY3, RUNX1, RUNX1T1, RUNX2, RUNX3, RUSC2, RXFP2, RYK, RYR2, S100A10, SAE1, SAMD12, SAMD4A, SAMHD1, SAP30BP, SARNP, SASH1, SATB2, SAV1, SBF2, SCAF11, SCAF8, SCFD2, SCHIP1, SCMH1, SCN10A, SCN3A, SCN7A, SCO1, SCP2, SCYL3, SDK2, SEC16B, SEC22B, SEC24D, SEC31A, SEL1L, SEL1L2, SEMA3C, SEMA3E, SEMA5A, SEMA6A, SENP6, SEPTIN9, SERINC5, SERPINA5, SERPINB10, SERPINB7, SERPINE1, SESN1, SETBP1, SF3B3, SFI1, SGPP1, SH2D6, SH2D7, SH3BP4, SH3D19, SH3RF1, SH3RF3, SH3TC1, SH3TC2, SHB, SHC3, SHROOM3, SHTN1, SIK3, SINHCAF, SIPA1L1, SLC12A1, SLC12A3, SLC12A8, SLC16A1, SLC16A12, SLC17A5, SLC1A2, SLC1A7, SLC22A15, SLC24A3, SLC25A13, SLC25A15, SLC25A17, SLC25A21, SLC39A11, SLC3A2, SLC44A1, SLC44A3, SLC46A3, SLC8A1, SLC9A1, SLC9A9, SLF2, SLIT3, SLMAP, SLTM, SLX4IP, SMAD3, SMAD7, SMARCA2, SMG1, SMIM14, SMIM21, SMIM3, SMURF1, SMYD3, SNAP25, SNCA, SNCAIP, SNPH, SNTB1, SNTB2, SNTG1, SNX25, SNX29, SNX4, SOD2, SORBS1, SORBS2, SORCS2, SORT1, SOS2, SOWAHB, SOX13, SOX5, SOX6, SPAG16, SPART, SPATA16, SPATS2L, SPECC1, SPG21, SPIDR, SPOCK1, SPRED2, SPSB1, SPTBN1, SQOR, SRBD1, SRFBP1, SRGAP1, SRPK2, SRRM3, SRSF10, SRSF8, SSBP2, SSBP3, SSH1, SSUH2, ST3GAL1, ST3GAL3, ST3GAL4, ST3GAL6, ST6GALNAC3, ST6GALNAC5, ST7, ST7L, STAM2, STARD13, STAT3, STBD1, STEAP4, STIM1, STK3, STK38L, STK4, STPG4, STRA6, STRADB, STRN, STX18, STX6, STX7, STX8, SUCLG1, SUCNR1, SUCO, SUGCT, SULF1, SULF2, SUSD1, SVEP1, SVIL, SYDE2, SYN3, SYNDIG1, SYNE1, SYNE2, SYNE3, SYNJ1, SYNJ2, SYNM, SYNPO2, SYNPR, SYT16, SYT8, SYTL2, SYTL3, TACC1, TACR2, TAF1B, TAFA2, TANC1, TAOK3, TASP1, TBC1D14, TBC1D15, TBC1D2, TBC1D4, TBC1D9, TBCE, TBCK, TBXAS1, TC2N, TCEA3, TCF12, TCF23, TCF4, TCF7L2, TDRP, TEAD1, TECPR2, TEFM, TENM2, TENM4, TENT2, TENT4B, TES, TET1, TET2, TEX2, TFG, TFPI, TG, TGFBI, TGFBR2, TGFBR3, TGFBRAP1, TGM2, THADA, THBS1, THEMIS, THOC2, THRB, THSD4, THSD7B, TIAM1, TIAM2, TIMP2, TK2, TLE1, TLE4, TLR4, TMA16, TMBIM4, TMCC1, TMEFF1, TMEFF2, TMEM119, TMEM120B, TMEM131, TMEM135, TMEM158, TMEM164, TMEM170B, TMEM171, TMEM174, TMEM217, TMEM232, TMEM51, TMEM52B, TMEM87B, TMEM92, TMT1A, TMTC1, TNC, TNFAIP8, TNFRSF10B, TNFRSF19, TNFRSF8, TNFSF15, TNFSF4, TNIK, TNIP3, TNRC6B, TNS1, TNS3, TNS4, TOM1L2, TOX, TP63, TPBG, TPCN1, TPD52, TPST1, TRAF1, TRAF3, TRAM1, TRAM2, TRAP1, TRAPPC10, TRAPPC12, TRAPPC9, TRERF1, TRHDE, TRIB1, TRIM35, TRIM37, TRIM38, TRIM55, TRIM56, TRIO, TRIOBP, TRIQK, TRPC4, TRPC6, TRPM1, TRPM3, TRPM8, TRPS1, TSC22D2, TSC22D3, TSEN2, TSHZ2, TSHZ3, TSPAN14, TSPAN5, TSPAN9, TTC28, TTC39B, TTC7B, TTC8, TTI1, TTLL7, TUBD1, TUSC3, TWIST2, TXLNB, TXN2, TXNDC16, TXNDC8, TXNRD1, TYRO3, U2SURP, UBAC1, UBASH3B, UBC, UBE2E2, UBE2H, UBE2J2, UBE3B, UBIAD1, UBR1, UBR3, UGP2, ULK2, ULK4, UNC5C, UQCC1, USH2A, USP25, USP31, USP34, USP40, USP50, UST, UVRAG, VAT1L, VCAN, VCL, VDR, VEPH1, VGLL3, VGLL4, VKORC1L1, VMP1, VOPP1, VPS13A, VPS13B, VPS13C, VPS13D, VPS41, VPS50, VPS53, VPS54, VSTM4, VTI1A, VWA8, WARS2, WASF2, WASF3, WASHC5, WASL, WBP4, WDFY3, WDR13, WDR20, WDR27, WDR43, WDR62, WDR64, WDR7, WDR81, WEE1, WFDC3, WHRN, WIPF1, WNK1, WT1, WWC1, WWC2, WWOX, WWTR1, XAF1, XIRP2, XKR6, XRCC4, XRCC5, XRRA1, XXYLT1, XYLT1, YAP1, YBX3, YEATS2, YLPM1, YPEL2, YTHDF1, YTHDF3, ZBTB16, ZBTB20, ZBTB38, ZC2HC1B, ZC3H11D, ZC3H6, ZDHHC2, ZEB1, ZEB2, ZFAND3, ZFAND5, ZFAT, ZFHX3, ZFHX4, ZFPM2, ZFX, ZFYVE28, ZG16B, ZHX3, ZMAT4, ZMIZ1, ZMYND11, ZMYND8, ZNF143, ZNF214, ZNF341, ZNF365, ZNF395, ZNF407, ZNF462, ZNF485, ZNF507, ZNF516, ZNF532, ZNF608, ZNRF2, ZRANB1, ZRANB2, ZRANB3, ZSCAN30, ZSWIM4, ZSWIM6, ZWINT
Column: 109_2019_1809_MOESM2_ESM.xlsx-AR-PCOS-Gene_List
Caption: that were enriched for AR, with no Y chromosome representation (Table 2; Supplementary Table **1**)  (XLSX 819 kb)

Paper: PMC6713698
